Source: Rummagene, which extracts columns of genes from supplementary tables. Genes are given as human symbols even where the study used another organism, and not in the table's order.

Genes (8): ANXA4 BAIAP2L2 CD9 GAPDH HSPA1A MAP1LC3A TSG101 YTHDF1
Column: 12967_2025_6340_MOESM1_ESM.docx-1-Antibodies

Genes (28): ABHD12 ANXA4 AOC3 COCH FAM3C FGFBP1 FGFR1 GOLIM4 GOLM1 GOSR1 HLA-C HSPG2 KLK6 LAMA5 LAMB1 LAMC1 LGALS3BP LYZ MAN1B1 MAN2A1 MDK RPN1 TINAGL1 TM9SF3 TMED4 TNC TSPAN1 VWA1
Column: 12967_2025_6340_MOESM3_ESM.xlsm-Sh_vs_Control_diff_DOWN_prot-Gene

Paper: PMC11905699
